Paper: PMC9174848
Gene lists read by software from the paper's tables and supplementary files (Rummagene). Names were converted to human gene symbols, whatever the organism studied; row order is not kept.

Column: jcav13p2419.nxml--Gene
Caption: dodecyl sulfate polyacrylamide gel electrophoresis, proteins were transferred to polyvinylidene fluoride membranes, blocked for **2**  Antibodies used for western blot in the present studyAnti-FUZActinGLUT1LDHAPKM2HK2GAPDHAKTP-AKT
Genes (5): FUZ, HK2, LDHA, PKM, SLC2A1

Column: jcav13p2419.nxml--Antibody_name
Genes (6): AKT1, GAPDH, HK2, LDHA, PKM, SLC2A1
